Gene lists read by software from the paper's tables and supplementary files (Rummagene). Names were converted to human gene symbols, whatever the organism studied; row order is not kept.

Genes (7): EMP1, U2AF1, PRKRA, TOM1, MAP2K2, IVD, TANC1
Column: jf3c08851.nxml-Table_3-gene_symbol

Genes (6): ATG4B, GTF2E1, MRPL50, RANBP6, POTEI, SMN1
Column: jf3c08851.nxml-Table_4-gene_symbol

Paper: PMC11181319
